Paper: PMC4383019
Source: Rummagene, which extracts columns of genes from supplementary tables. Genes are given as human symbols even where the study used another organism, and not in the table's order.

Column: ncomms7336.pdf-1-Unnamed_6
Genes (17): MET ARID2 BAP1 FLCN MED13 NFE2L2 LRTM3 TRIO RADIL KEAP1 CUL3 SETD2 CNOT1 CUBN AKAP9 TRIM37 PLEC

Column: ncomms7336.pdf-2-ARID1A
Genes (17): CUBN FH FLCN CNOT1 NFE2L2 SETD2 AKAP9 RADIL ARID2 CDKN2A TRIO LRTM3 MET TRIM37 BAP1 CUL3 PLEC

Column: ncomms7336.pdf-4-Unnamed_3
Genes (49): DQX1 ZNF655 PALB2 CACNA1A WNT11 SLC23A2 DDX41 SPHKAP MED13 PCDHA1 GAMT ZNF383 ADAMTSL5 ADSS1 CYP4F12 ALMS1 TLN2 LMAN1 DYNC2H1 TEP1 THOC2 ADAMTS18 SMARCA2 ATP1A1 LINGO3 HSD17B2 MTUS1 PRKN ZMAT1 HPS5 HOOK2 AKAP9 THADA TIAM2 YJU2 PKHD1 ARHGEF40 RECQL5 TMEM245 SCG5 KCNJ3 CEP95 SEC63 PAQR5 ELAVL3 DIAPH3 YY1 TMEM164 ROCK2

Column: ncomms7336.pdf-4-NOM1
Genes (41): MOV10 DENND4B EPS8 SLC67A1 IQSEC2 KRABD4 CD1A SPTB SULT1C4 HNRNPF PALM SCARA3 ALDH3A2 GALNS SV2B BMP2 RANBP2 CRIM1 WDFY3 MTA3 GTPBP3 TOMM40L SLC22A11 CDH15 MYH1 TRIO UNC13A NME7 NCOA6 TTLL1 MAB21L4 ATP6V0C RBM47 KNDC1 GJA10 PEG10 SETD2 DDX60 DACH2 ABCG2 LRRC19

Column: ncomms7336-s1.pdf-4-SYMBOL
Caption: Supplementary Figures, Tables, Methods and ReferencesSupplementary Figures 1-11, Supplementary Tables 1-8, Supplementary Methods and Supplementary References
Genes (32): ENTR1 NYNRIN RBM42 S1PR1 NAV2 LAMB2 GOLGB1 ACACB FLII SLC67A1 USF3 SIK3 CUBN MYO1B PTPRK SPAG1 MACF1 TNFRSF25 PDLIM2 DUS3L BAP1 KMT2E P2RX7 TBC1D9B TRIM37 ZBTB20 KHSRP NUDT16 TTN BIRC2 ARID2 PABPC1

Column: ncomms7336-s1.pdf-5-gene
Caption: Supplementary Figures, Tables, Methods and ReferencesSupplementary Figures 1-11, Supplementary Tables 1-8, Supplementary Methods and Supplementary References
Genes (17): PPFIBP2 KHSRP KIRREL1 TAFA3 PDLIM2 C2orf66 HEXIM1 GHRH ODAPH APOF TMEM54 PABPC1 GDPD3 SAT2 FDX2 BAMBI NECAP1

Column: ncomms7336-s1.pdf-6-SYMBOL
Caption: Supplementary Figures, Tables, Methods and ReferencesSupplementary Figures 1-11, Supplementary Tables 1-8, Supplementary Methods and Supplementary References
Genes (20): CDKN2A FH NFE2L2 ARID1A FLCN CUBN TRIO MED13 SETD2 TRIM37 BAP1 AKAP9 PLEC ARID2 CUL3 KEAP1 LRTM3 CNOT1 MET RADIL

Column: ncomms7336-s1.pdf-7-gene
Caption: Supplementary Figures, Tables, Methods and ReferencesSupplementary Figures 1-11, Supplementary Tables 1-8, Supplementary Methods and Supplementary References
Genes (19): KEAP1 CUL3 BAP1 CUBN AKAP9 CDKN2A MET TRIM37 ARID1A PLEC RADIL FLCN CNOT1 SETD2 FH MED13 TRIO ARID2 NFE2L2
